Gene lists read by software from the paper's tables and supplementary files (Rummagene). Names were converted to human gene symbols, whatever the organism studied; row order is not kept.

Genes (9): SLC16A11 SLC16A12 SLC16A13 SLC16A14 SLC16A2 SLC16A7 SLC16A9 SLC5A12 SLC5A8
Column: pone.0034579.pdf-17-Unnamed_0; pone.0034579.pdf-17-Unnamed_1; pone.0034579.pdf-17-Unnamed_2

Paper: PMC3319611
